Paper: PMC4912780
Source: Rummagene, which extracts columns of genes from supplementary tables. Genes are given as human symbols even where the study used another organism, and not in the table's order.

Column: 12864_2016_Article_2816.nxml--HGNC_symbol
Caption: event. We summarized these values taking the most significant SI for each event. Table **3**  Ranking of the top-ranked events according to EventPointer and their ranking positions in the other algorithms (EP: EventPointer, AA: AltAnalyze)MYCBP2KIF23AC024560.3FBXO22SRSF3SUPT16HHMBOX1ACAD11NCOR1AUP1
Genes (35): UHRF2, MYCBP2, NT5C, SRSF3, FLNA, IFT27, MSL3, LAMP1, TMEM214, C21orf58, ANAPC7, GABPB1, KIF23, PARD3, BLTP2, GALNT10, ALG2, NCOR1, HORMAD1, ACAD11, DDX52, OGT, H2AC6, ACO2, LMO7, SUPT16H, COPS3, EIF3B, SCAMP3, PRMT2, BAIAP2L1, FBXO22, CALU, HMBOX1, AUP1

Column: 12864_2016_Article_2816.nxml--Gene
Genes (9): SUPT16H, KIF23, FBXO22, SRSF3, MYCBP2, ACAD11, AUP1, NCOR1, HMBOX1

Column: 12864_2016_2816_MOESM5_ESM.docx-0-Gene
Genes (9): GREB1, NAA50, HNRNPH1, NOL8, DDAH1, CYP2C9, KIF23, NRG1, HNRNPH3

Column: 12864_2016_2816_MOESM5_ESM.docx-1-Gene
Genes (7): MFF, HMBOX1, PARPBP, FAM114A1, KIF23, TXNRD1, NRG1

Column: 12864_2016_2816_MOESM4_ESM.docx-0-Gene
Genes (33): LAMP1, PARD3, NT5C, SCAMP3, ANAPC7, GALNT10, SUPT16H, EIF3B, GABPB1, ACAD11, NCOR1, DDX52, TMEM214, PRMT2, ACO2, CALU, LMO7, ALG2, HORMAD1, IFT27, BAIAP2L1, UHRF2, FBXO22, MYCBP2, H2AC6, AUP1, FLNA, SRSF3, KIF23, OGT, COPS3, C21orf58, HMBOX1
